Source: Rummagene, which extracts columns of genes from supplementary tables. Genes are given as human symbols even where the study used another organism, and not in the table's order.

Genes (2095): ABAT, ITGA9, NSD2, ETAA1, KRABD2, STAMBPL1, CPSF6, TSHZ2, EDA, HIBCH, TOP3B, ESCO1, FIGN, CIP2A, MRPS31, ARHGEF5, WASHC4, MARK3, DCUN1D4, SIRT4, ZMYND8, CADPS2, DLG1, SLC22A11, EDEM3, CNOT4, KIAA1191, ADAMTS3, NACC2, SLC9B2, PTPRT, CPNE8, LEPROTL1, SDHAF3, DDX4, SLC4A4, SH3BGRL, RAB30, KCNQ1, CPNE4, MB21D2, MAP3K13, SON, SLF1, NT5C3B, DCAF8, WDR20, PIWIL2, PRRG4, XYLT1, NPM1, PBX3, GAB3, RSBN1L, ITGBL1, DENND1B, SCUBE2, HS6ST3, KANTR, MDH1B, CDH11, BLVRA, PLA2G4A, XRCC4, SEC24B, ENOPH1, STK38, MROH7, KANK1, SLIT3, GRIK4, CCDC82, WWP1, CNTNAP2, KIF22, NDUFA5, GCFC2, FUCA1, TAF4, LRRC36, RPGRIP1L, KLF12, TMX1, MTBP, ZNF572, JAK2, EXOC6B, TAX1BP1, CHST11, ENPP3, CTTNBP2NL, DOCK4, PLGRKT, ZNF883, AKIRIN1, CCDC40, SLC25A51, SHPRH, GPBP1L1, GPC5, PLCB4, THSD7B, RUNX2, FAM222B, MIPOL1, CACYBP, RBFOX1, TMEM120B, SGCD, KIAA2012, DLG2, TAT, ACYP2, ARHGEF11, EXT1, CRIP1, ARHGAP22, RFX2, TCEANC2, VPS26A, CDC14B, FAM124A, GBGT1, KCNQ5, PLPPR1, HELZ, OTUD7A, ZNF827, MTMR3, SIN3A, TBC1D8B, SNAP29, MAPDA, TNRC6C, NAA35, LYRM9, CCDC158, JMJD1C, MYRIP, USP37, SLCO3A1, STXBP5, ABCF1, RELCH, SELENOK, SLC4A7, MRPL3, RNF4, RBFOX2, NUP214, UBE2Q2, ARHGAP32, ANKS3, ETNK2, CDK13, DGKB, UEVLD, ATOSA, IKZF2, LRRC7, CAP2, PPP4R4, KATNAL2, SLC9A8, ARMCX3, DIP2C, FOXP4, GAS7, MED12L, FBXW11, CCNL1, RFX7, RNLS, RASGEF1B, WDR70, STX3, CRAMP1, SYNGAP1, PDZRN3, GTF2IRD1, SAR1B, ACTG1, MTM1, ATXN2, ATP2C1, BOD1L1, PRPF40B, SLC5A8, CAGE1, ANO4, HDAC4, LRRC58, USP34, TACC2, AFF2, ARL5B, PTPN4, PAN3, SENP6, ARID1B, CAPN10, FMN1, VMP1, CCDC138, SBF2, UBR2, MARCHF8, SDHAF4, BICRA, CARMIL1, NDUFV3, NRP1, BARD1, KRABD3, ZCCHC7, BDP1, CUL3, TGIF1, IFRD1, TAOK3, CDC42EP4, TUT7, GAS2, MYOCD, E2F5, IGF1R, GIGYF2, HYCC2, EML5, LMBRD2, NXF1, PLCB1, SGMS2, MEF2C, ADGRA3, ATP11B, TAOK1, FAM110B, CEP85L, ZNF775, PEX3, AHNAK, ZNF33B, AP4S1, SPOCK1, PTPRM, ODF2, KCTD9, SAXO6, REPS2, MOSMO, COX16, MR1, CHSY3, ITGB1, KIF23, CACNA2D3, LANCL3, IFT81, ADAMTS19, IRS1, UBR3, FHIT, DAP3, VEGFC, ALKBH3, FAM135A, USP47, UBE2D1, WDFY3, KCNC4, GSDME, UGT2B10, NSMCE2, PNP, MNS1, WDR45B, NCOA1, ARHGEF28, TMEM132D, ZNF214, RPAIN, ZMYM1, KIF21A, STX2, ZNF521, NEMP2, MTF1, NELL2, AP1AR, MORN2, PRIMPOL, ITGB1BP1, PIP5K1B, TACC1, CCDC77, BAHCC1, PM20D2, BABAM2, CHD7, RNF103, CYRIA, SYT1, TMEM220, PRKG1, ANKRD11, ME1, AGFG2, ZBTB16, DOCK8, MAPK9, MXRA7, TRPM3, FHIP1B, SLC39A10, FHOD3, FOXP1, PRDM2, ZNF398, CDK1, UIMC1, RCHY1, KLHDC10, FRA10AC1, MEIS2, KSR1, SLC35B3, DGKH, ERN1, NAA30, CCSER1, ROBO1, KIF27, PDE7A, SLX4IP, PLEKHM3, PARP14, MARK2, BNC2, RMDN3, ACAP2, TASP1, ZRSR2, URI1, ST7, PNRC2, PTPRE, SEC13, EPHA6, PRKN, KCTD3, USP6NL, LRRC27, RBM41, CFAP46, HIVEP1, ZNF75D, GEMIN6, NMT2, FRMPD1, PLD5, EPB41L3, IAH1, PDZK1, DCAF16, EEA1, ITCH, ADAMDEC1, EEPD1, NR2C1, TBC1D19, CNIH3, PCDH7, ACAA2, SFI1, RPAP2, ST6GALNAC5, DNAH8, CPNE1, RAPGEF2, DLEU7, JAZF1, ARHGAP5, PPIG, MTG1, TBC1D4, CDC42, PASD1, U2SURP, DEUP1, DCC, VPS37B, CD37, EXD3, NSRP1, SPCS3, INO80, LAMTOR4, GPR174, SLC35F2, QKI, RASSF8, SLC25A22, CTCF, PPIL4, TBC1D9, STK40, NAALADL2, DOCK9, CDC73, DLG5, KIAA0825, MAPK10, RABGGTB, ZBTB45, GABRA3, TANC1, AFF1, SCD, ZNF93, PIAS1, SLC45A4, GPC6, TTF1, CMTR2, SENP7, VAMP1, TEX15, ELOC, TTK, FGF12, CEP350, RAB13, TNKS, PEX14, ABHD12, HDAC9, BRAF, MAD2L1, CCDC14, GABPB1, ANKRD28, RFX3, NCOA3, NTN1, CCDC85A, LRFN2, PRKCE, ZNF567, SERPINE2, SEPTIN7, PHF3, AKT3, LRIG2, TSPAN31, USP42, YTHDC1, TSC22D2, KLHL7, MSI2, POF1B, FBXO11, GRK4, FAT4, KIF3A, ROCK1, FILIP1, SEPTIN9, SLC35E2B, NHSL1, HERC2, BMP6, RFX4, PPIL3, BACH2, A4GALT, NFRKB, FNIP1, ARHGAP19, HECW1, RC3H2, PARD3, ZEB1, SLC3A2, LMAN2L, HMCN1, ATXN7, NOS1AP, FOXK2, CALB1, DIAPH1, KLC1, SCMH1, LYRM1, APBB2, CD46, MTFMT, KLHL2, CD164, SMAP1, EXOG, VCL, ZZZ3, PLA2R1, ZNF462, RBMS3, ATF2, DCLK3, DEF6, KLF3, ZNF536, FMNL2, LRRC4C, FSD1L, KCTD1, DROSHA, SRSF9, JPT1, PSTPIP2, PCDH17, WWOX, AUTS2, KCNQ3, EPS15L1, SESTD1, YY1, FBXW7, ZNF169, GAS2L3, SH3BP4, ZFAND5, CHCHD5, KLHL20, MAX, CAMTA1, DCX, TM9SF4, COXFA4L2, DYNLT2, EFHC2, COX7B, TMEM178B, POLQ, ANK3, XRN2, SLC26A4, PRRG1, PTBP3, CIC, ZNF133, PMPCB, ABL2, CYB5A, PRLR, HIGD1A, WIPF2, FBXO42, IL1RAPL2, TRIM2, RBSN, WFDC8, PTPRG, SSX2IP, NPEPPS, PRRC2C, DNAJC27, N4BP2, NSD1, PTPRD, SCP2, HEMK1, SAE1, TCF4, BCL2L11, GREB1, SMIM14, GRID2, CAMSAP1, FAM53B, GPR158, CEP57, COMMD6, MINPP1, HIBADH, GAREM1, WDR43, SUMO2, DLGAP1, DPP6, ANKS1A, FRMD4A, DENND5B, RBX1, ZBTB40, MAGI2, VPS54, DGUOK, PLPP3, KCNH5, RPL6, ZBED8, HECTD1, ELP4, MAPK8, ETV6, WRN, GUCY1A1, ZNF280D, THRB, FLYWCH1, CCDC91, BTBD10, NAA25, ASAP1, VMAC, MFHAS1, ILF2, MTX2, MAP3K5, OTC, ENAH, BNIP1, ADIPOR2, ZNG1B, STAR, APOOL, MAP4K3, DLGAP2, TRIQK, FRY, PLXNA4, BAAT, KITLG, NEBL, RASGEF1C, ZNF362, GEM, TBC1D22B, PPP1R12B, ARMC10, DUSP22, MAP3K8, ZNHIT6, TMEM164, MORC2, GABRG3, ASZ1, ZCCHC4, NASP, NIPBL, SANBR, GAL3ST2, LIN54, BNIP3L, WNK2, EPB41L1, RPS6KA5, PAPSS2, WAC, ORC4, ZNF608, KIF20B, PDE1C, MAP3K21, CPED1, KCND2, NCAM2, SLC6A20, TLL2, RECK, ARHGAP39, CEP20, BRCC3, CRY2, VTI1A, CTNNB1, CDK8, SRC, UFM1, RBMS1, LAPTM4B, CYRIB, CAST, TIMM10B, PBX1, DYRK1A, AMOTL2, PLEKHA1, CDK17, SPAG1, CATSPERG, SYN1, BRD4, CERS3, SLC44A5, ACAD10, SLC28A1, THRAP3, RCOR1, TRA2A, EIF3J, RAPH1, DNMT3A, SRR, NOL8, STAT5B, HAUS6, EPHX1, LINGO2, SMAD4, SCYL3, LGR5, FAM53C, ACER3, CSNK1G1, ARL6IP6, ZC3H10, SPRN, KREMEN1, KHDRBS2, PIK3C2G, ARHGEF9, CDH3, TENT2, SMC1A, COPG2, SLC25A25, ASMTL, PPM1H, ERBIN, NKAIN3, MED13L, FNBP1L, COL4A4, ZNF292, ZFYVE26, ZCCHC8, ZSWIM5, SASS6, ISCA2, SRRM2, ZFR, COL4A3, ZBTB49, CCDC66, NEK10, CHAMP1, MKKS, CYP7B1, SNX14, ITPKB, NUP210L, CDC7, AADACL3, PLEKHG1, DCUN1D5, CORIN, ROR2, SMTN, ANK2, TMEM141, TAF9B, KLHDC1, AKAP10, TCF12, FAM78A, SETDB2, TBC1D12, YAF2, ZNF154, OPALIN, SGMS1, RPS27L, DPH6, PURG, SDE2, UBAP2, CLYBL, GABARAPL1, STON1, PAK1, DMPK, SCAF4, CADM2, CACNA1C, CECR2, IQCB1, DNAAF4, DLGAP5, ID2, GPR176, ELOA, MAP7, RERG, WDR27, KCTD2, ARHGEF7, SUGCT, CHD1, FNDC3B, SLC2A1, ARFGEF1, SVBP, CYTH3, LUZP1, ZFP37, USP48, VPS37C, LNP1, MCF2, EP400, GPHN, GSTA1, SLC5A10, THAP5, IL4I1, EVI5, HACE1, DRC8, ATG2B, KIAA0232, DPF3, NFXL1, PRR14, SIK3, ALG5, KCNIP4, NNT, PAK3, TEX22, ADAR, MAP4K4, ZBTB34, ENO1, MRPL33, AFDN, GSE1, NOXRED1, PSMD1, NTSR1, BLOC1S3, PLOD2, MYO19, LGALS8, EDIL3, ZC3H13, TTC7B, BBS4, CRIM1, CPVL, UTP6, PTPRA, HIF1AN, ARHGAP17, ATF7IP2, MLLT3, CD276, ITSN2, SGO1, FAM13B, USP45, KLF7, RARB, LRP1B, PFDN1, YEATS2, TIMM21, MAF, CA10, PAPPA, MICU3, CLEC16A, N4BP2L2, MYCBP2, SMAD2, PIK3CB, LRRC8D, SNAP23, SLC12A8, IL23R, IKBKB, TMPO, DISC1, LRP8, CCDC57, ENDOV, SYNE1, SERP1, SCAF11, ECHDC2, CEP295, MYL5, GRIK2, NEIL2, PUM1, SLC25A27, ACVR2B, TFDP2, ALPK1, TPX2, LYRM7, BBS9, MYO10, SNTB1, MALT1, UBE2R2, SPATA1, SEMA6A, ZNF516, RREB1, PPIL6, LZIC, ZDHHC21, MGAT4A, CFAP91, REST, TMA7, GC, PRELID3B, ADAMTS12, ATP13A5, SETD2, IMPG2, ACTB, DLC1, AMD1, EXD1, PJA2, UBE2K, OCEL1, CCDC150, RHOBTB3, TSGA10, STPG2, PIK3CA, ZNF236, PIGZ, AGBL1, ABCA5, STKLD1, GNAS, ZC2HC1A, TTC39B, POLA1, SDCBP, MAST4, ACTN2, TRPA1, UBE2E2, GRAMD1B, PER3, SLC25A21, NCR3, EEF1AKMT1, POLN, PRKD1, KCNMB2, PTPN21, AFF4, CRYBG3, TCP11, PRPF18, SPATS2, DNAH12, HS3ST4, ADGRB3, METTL25, MSRB1, TRMT11, ASH1L, YBX1, LIN28B, IGSF10, DOCK5, RORA, CDCA7L, NDST4, CCDC25, DTD1, UBQLN1, NAV3, MARK1, GNB1, GSN, ARID3A, SMKR1, NEXMIF, SHROOM2, USP46, ELAPOR2, EIF2D, TXNDC11, RNF214, NEDD4L, FBXO4, ZC4H2, KLRC1, PSME3IP1, NR4A3, RBM27, CYTH1, MDP1, DSCAM, MTF2, FAM120A, CAMSAP2, BNIP3, GRIA4, MERTK, ZNF331, ALG13, SNX13, GRK5, SRPX, ADAMTSL1, TAF3, VEGFA, VPS29, GLRA3, SRFBP1, LRRN2, FDXR, CHD5, TBPL1, DISP1, CPSF7, RAI14, ZFC3H1, EIPR1, HERC4, ZNF333, CCDC90B, ERC2, HS6ST2, ZNF12, RASAL2, PPP2R5E, EZH2, YAP1, SNRNP25, NINL, HMGN3, RASA2, SMARCAD1, DCXR, ZNF532, PUM3, FANCL, KALRN, OSGIN2, ZNF25, WDPCP, BRIP1, FMO4, TGFBR1, RUFY3, CCM2, RYBP, CCDC8, ZNF227, CTTNBP2, RBL2, TMEM167A, BMPR2, ENY2, CCDC18, HDLBP, PHF20L1, COQ6, LAMA3, TMEM131, PDCD1, PCDH15, CNOT2, ZNF568, ACIN1, STRN3, IER3IP1, DENND2A, EIF5B, CACUL1, TCF20, TMEM232, CEP128, ZBTB26, PAK2, UBE2C, TIA1, PWWP3B, FYCO1, KCTD8, SPIDR, KRIT1, COX7B2, ACADVL, DCLK2, EPC1, OSBPL1A, GNG12, METTL21A, HMBOX1, GSK3B, ZNF428, RERE, TUT4, FYTTD1, SECISBP2L, ZNF385B, RIMKLB, SEMA7A, PTK2, GTF2H2, MRTFA, CD200, ENOX2, KYAT3, ANKIB1, DPY19L2, CSRNP3, SLC2A13, STMP1, UBE2D4, MAPRE2, SRGAP1, AZI2, ACSBG1, SMG1, PRDM11, EIF4E, ANKRD6, MAN1A1, POLE, SHROOM4, CNNM1, XKR6, CALB2, GLS, EPC2, G3BP2, UBAP1, MON2, BOLA2B, QRFPR, RMDN1, KLK12, PHTF1, RALYL, NDUFAF6, IFT74, MRPL54, FTO, RPS6KA2, PDE4D, CWC22, AKAP7, WNK1, RIF1, SLC29A3, CAMTA2, BRCA1, ZNF106, UBR5, CSPP1, R3HDM1, NDST1, PTEN, CDC42BPB, TUBB, ABCC8, JARID2, SEC63, ZNF654, KCMF1, ATM, BID, RBM25, CHD6, ASXL2, AHCTF1, PLEKHD1, FIP1L1, STXBP1, ADAM22, EMC1, PSPC1, CNOT6L, CHST8, CROCC, EXOC4, RGS6, ZC3H7A, DNER, PLK4, TLE4, GATAD2B, RNF38, TFPI, RUNX1, TUBA1A, KDSR, CUX1, GRIP1, UBE3A, ADAM23, MAP4, WNK3, PCLO, SPC25, CLCN2, AMMECR1, RYR2, POLD3, TPD52, GOLGA3, LSM1, GRM8, INTS8, ADGRF5, CEP170, SCHIP1, CYS1, CCDC33, GOLPH3, NMNAT2, GNAQ, KCNAB2, KATNIP, DPM1, MYO1D, ARFGEF2, PPM1E, CTNNA2, NXT1, ZFAND1, ARID4B, PIGY, CDV3, MAGED1, MRPS25, ATRX, VPS13D, SYCP1, PRICKLE2, KIAA1217, ZNF639, DDA1, GPR63, FOCAD, ZNF146, FAM227B, ANLN, PCNT, CNOT9, GNPNAT1, RNF180, MRTFB, ZNF148, KIF13B, ZNF605, RGS7, MINDY4, SOBP, CCL25, BMPR1B, CCDC126, TRIM24, NAF1, CCDC3, PAM16, MYO1B, WWC2, TSHZ1, TSNARE1, ARHGAP24, SLC47A1, RNF122, PAM, CCDC30, UBE2D2, CFAP126, PARN, TUBE1, ZFAND3, PPARGC1B, SPATA7, MACROD2, ZNF592, NFE2L2, PPDPF, SMC6, TRPS1, INTU, OXNAD1, THEMIS, MATCAP2, SPSB1, ZBTB25, BTBD8, CLCN5, PMEPA1, SETD3, KDM3A, RRAGB, STK38L, B3GALT1, XIAP, KCNK13, ATP6V1C1, RABGAP1, CALM1, ARL5A, PTCH1, TBC1D5, BMP2K, DCAF6, BTRC, IKBKG, ZNF599, TEX9, MGAT4C, ARSG, COL5A2, INSR, ILDR1, TIPRL, ST8SIA6, RNF169, DEK, LRCH3, CENPC, LRRC1, TTN, ARHGAP42, FBXW2, SLC38A1, PDE8B, DIAPH3, AHCYL2, NXPH1, LYAR, LGR4, FBXL13, ANAPC10, DNAI1, LPGAT1, SCFD2, NEMF, PTP4A2, NUDT12, ZFAT, BLOC1S6, PPM1A, TNS1, TRHDE, CTNNA3, NR5A2, METTL23, TMEM175, SLC27A4, COBL, LGALS9, ADGRG2, PPP1R9A, PCED1B, PCGF3, STXBP5L, MED6, UBB, CATSPERD, EPM2A, CMSS1, SATB1, GTF2A1L, USP24, KIF16B, OGDH, UNC5D, ATF3, PARD3B, ATP11A, NALF1, COIL, ABTB1, SPATA6L, TNRC18, RNF5, MLH3, SLC10A7, BPTF, STAG1, ARK2C, PFDN4, ADAMTS6, CPEB3, FLRT2, MAGI1, HSPE1, LIMCH1, DOP1A, ZNF787, FBXL7, IMMP2L, EPB41L4A, MED15, PP2D1, HSPA4, SEC31A, CSTF3, LY75, DYNC1LI1, ABRACL, PKNOX1, GNPAT, TMEM135, NR1I3, KIAA0586, CCSER2, PAIP2B, CRPPA, SCD5, CEP83, LAS1L, ACSL4, TTC39C, KLF8, BTBD3, RBM33, C4BPA, MRPL20, OXR1, DDX10, PRIM2, UBC, HMGXB4, ATG12, JMY, NOL7, PRKAR2B, ZFP64, FBXL20, GAB2, CLOCK, BRINP2, PKD1L3, MBD5, TTC23L, PDXK, UGGT2, ORAI3, CDC14A, AMBRA1, RTF1, HOXD4, DACH1, LIFR, ARFGAP3, TTI2, MCC, ERRFI1, ROBO2, BUD13, GBE1, AKAP13, NOL4L, ZNF358, COA6, MAFF, LRMDA, GUK1, TRAF3IP3, CRIPT, WAPL, MPHOSPH8, HK2, RHEB, ZNF177, UBE2Q1, GPM6A, PIDD1, CDH2, CDYL, DMD, CBFA2T2, CHSY1, TGFBR3, ST8SIA1, TACR3, TUG1, GMEB2, YIPF6, PLS1, MKX, FKBP5, PALM2AKAP2, ATXN1, TUFT1, UMAD1, SPDL1, SLC4A5, TOMM20, GDPD1, NDFIP2, ITGB6, CAND2, ZNF804B, SMARCA1, PLSCR1, ITGB8, FYN, BTBD9, SLC30A7, RCC2, CAPRIN1, ZNF609, SNAPIN, MRPL52, COL5A1, BCL9, ELF2, ARHGEF10L, DHCR24, NRF1, OTUD4, COLQ, PHYKPL, PHF8, DENND1A, TCF7L2, PPP3CC, ARHGEF38, SYN3, MAML2, PDGFC, TLE6, TCF3, KNSTRN, NABP1, SSC4D, ARMCX5, QTGAL, GCLC, ZNF638, RAB6A, SUZ12, FCHSD2, TPK1, ZFX, PFKFB3, PTMA, ATE1, FAM193A, RAB8B, TSLIG3A, SIPA1L2, SMAD3, MCM9, NBEA, PICALM, CBX5, MYCBP, TMCC3, FAM20B, RBM26, RC3H1, RPS3A, PRICKLE1, MAP9, GATAD1, CCDC171, TRERF1, DICER1, GALNTL6, DNAJC15, MTPAP, EGFR, CC2D2B, SOAT1, PTPN12, TAF5L, B4GALT5, ACTA2, FSHR, PRKCA, PTBP2, GSTCD, PHF14, RYK, PDZD2, SRPK2, CDK11B, LONRF1, MTPN, TSPAN5, SUSD6, TNFRSF8, NUDT6, DNAJC1, CNTLN, TMC7, ZNF367, DNMT1, CCDC88A, CMC2, PRKACB, TMTC1, ZBED3, TRDMT1, PHF11, KIF13A, HS3ST5, ADAMTS20, TMEM41B, RPL22L1, KCNN2, SAMD5, C1QTNF1, EIF4G3, UNC13B, ZNF385D, PHF10, GIT2, ZAR1L, TTLL3, OSBPL10, PGM5, EIF4ENIF1, HHLA2, ADGRV1, TOMM7, ITSN1, HOOK1, AEBP2, LEPROT, TSPAN18, ZFYVE27, TNFAIP8, SHC4, KANSL1L, ARID4A, FAM114A1, EFCAB6, ARHGEF3, NCKAP5L, FXR1, SSR1, SYNPO2, WNT5A, SYT10, DIP2A, MCU, FSIP2, PDZRN4, LRP11, DNTTIP2, BFAR, MIA2, ZNF618, CPEB1, JTB, MDGA2, ASXL3, TNRC6B, PELI2, GON4L, SEMA3A, RASA1, NEDD8, RPS6KA6, BRWD1, RIC3, ANXA9, RBM23, SLMAP, FER, SLC9A9, SERINC5, CDC42SE1, NEDD4, TBL1XR1, EME2, CUL1, CNTN3, TPH2, SOX6, SNAPC3, NEDD9, SIPA1L1, MARCHF7, PTPDC1, CHRM3, PIEZO2, ODAD2, MAML3, KSR2, STIM2, METTL15, CACNB2, GTF2H5, CCND2, MAP3K20, NTNG1, ERMARD, NIN, IGSF11, TCAIM, DDX43, SPON1, KIRREL3, ASB7, NUBPL, TRAT1, DESI2, NPAS2, R3HDM2, KMT2E, TCEAL9, ZCWPW2, IWS1, ATRNL1, PSMD14, ROR1, RNF220, ADK, CNTN5, EXTL3, PTGES3, SUN1, VGLL4, SGCE, AMPH, SH3TC1, MBNL2, FAM120C, NRG3, MCPH1, KANSL1, CREM, BCAS3, SNAPC4, ZC3H12C, TAF1, SHCBP1, CARF, MAP2, BBX, GSTA2, ARL13A, VRK2, KLHL5, CSMD1, RASEF, NCK1, IL1RAP, GATA4, PLSCR4, FBXL2, SLC66A2, FOXP2, RIC1, TBC1D32, BRD10, PSIP1, LRRC2, SLC20A2, ZNRF3, MRPL35, MOB3B, OR5D14, BCL11A, M1AP, ZC3H8, MAGEB16, RAP1B, SRGN, CEP164, PSD3, CDH17, ADAT2, CENPF, NOTCH2, CAB39, NR6A1, RNF149, UBE2E3, ST7L, MYO6, NREP, ERBB4, PPAT, ZDHHC14, EIF4E3, JAG1, KIAA1328, CFAP53, CMC1, REV1, BMPR1A, COQ4, ALK, BCHE, SYCE1L, MGAT5, MCF2L2, FNBP4, FOXN3, LMO4, TMEM245, OLFM3, RAP1A, SSBP3, GALNT13, PEAK1, ZNF346, CPEB2, ALDH1A2, RCN3, PUM2, KYAT1, TEC, SYT11, WWTR1, AFF3, PKP4, TENT4B, GRM1, SYNE2, NLK, SEC22B, EFCAB5, GTF2B, PAG1, PCDH9, FOXO1, TMA16, SRSF4, KCNAB1, RSF1, PLEKHA5, NPHP1, SOS1, TEAD1, LMO7, SPAG16, MAPKAPK2, SPOPL, LARP1, KDM6A, PAK5, PLEKHH1, GPATCH8, VEZF1, CDKL5, NR2C2, PCDHGA2, IPO9, TMEM42, EPHA5, PTP4A1, ZMYM6, LIN7C, LCOR, CLDN10, SUPT3H, TNIK, LRCH1, GDPD4, DPP9, HTR1E, SLC22A15, CREB3L2, FAM229B, FRMPD4, DOCK7, ZNF182, UBE2V1, SMC4, FCHO2, CDK14, PCM1, TFRC, TTC28, ATF7, ARL13B, NRXN1, LINS1, FNDC3A, SINHCAF, FANCC, ARL6IP4, CCSAP, PIP4K2A, KLHL32, MOK, CDH23, NR3C2, UGGT1, RBPJ, ANKRD12, DCDC1, DNAJC24, CHN1, RALGPS1, POU2F1, ITGB3BP, ATP2C2, ARMC12, SPHKAP, ARHGAP10, CHIC2, DMTF1, JADE1, MOSPD2, ASB12, GLYAT, PDE7B, ZC3H6, CASK, EFNA5, MZT1, CAMKMT, ZNF614, LARP4B, PHF21A, ASTN2, OPHN1, EHBP1, KCNH1, N4BP2L1, MTMR7, PPP4R3B, NME9, NCOA2, ESR2, ANK1, SREK1IP1, ADI1, CNTNAP5, POGZ, NDRG1, MKI67, DNAJC17, TRIM33, NRAS, CNST, SEC61B, OSBPL6, GNB1L, THAP12, ARB2A, DHRS3, UBE2D3, TTC21B, TNRC6A, CCNYL1, USP3, TOX2, LARP1B, TRAK1, MEF2A, LRFN5, QTMAN, TEX14, GVQW3, PLD1, ITPR3, TMTC2, ZNF704, ZRANB1, LARGE1, WDFY4, GSTA4, SRSF5, METTL16, RPS6KB1, GTF2F2, WDR76, TLL1, TPST2, CTNND2, ADGB, MAK16, SOX5, RBM47, UQCRH, DEFB112, SMYD3, TPCN2, MPP7, ATP8A2, TRAF3, NCOA7, IFT88, PRR15, MRPL43, NTM, MFSD6, TTBK2, CBLB, TMEM156, PPP1R35, CASZ1, AGBL4, SPIRE1, SASH1, CD58, GAN, SORCS3, CNNM2, SCAI, RIMS2, VCAN, RANBP3L, FUBP3, PROSER2, EMSY, ZFP2, GREB1L, STAU1, FAF1, UST, FAM161A, MYO1E, TRPC3, NLGN1, NSUN7, LCLAT1, BICRAL, ARID2, TDRD7, NEK1, VPS37A, SUPT5H, CP, MDM2, ANKDD1B, IMMP1L, REV3L, CEP89, DENND2B, LCORL, IQUB, DAD1, GRIA2, MLLT10, PANK2, PPM1B, MFSD8, KATNBL1, UVSSA, SLC6A14, KBTBD3, GRIP2, FAM149B1, TANC2, E2F3, PDS5B, KNTC1, FAT2, RCL1, CREBBP, MKLN1, USP25, CFAP299, KAT6B, IQCE, KMT2C, MEF2D, VBP1, AMER1, NAMPT, RBMS2, ZCCHC2, MYO9A, CDON, MARCHF5, MRAS, CDKL3, USP12, TOX, ADGRL2, TBC1D14, GPATCH1, IGFBP7, ITGA1, DOCK1, STYX, YWHAG, ZEB2, ANAPC16, YLPM1, VAV2, AR, MYO5B, MAP4K5, ZFPM2
Column: 1984-3143-ar-19-3-e20210131-suppl01.xlsx-supplementary_table1-gene_name
Caption: KEGG analysis for miRNAs binding genes  Click here for additional data file

Paper: PMC9613354
